Paper: PMC11481102
Source: Rummagene, which extracts columns of genes from supplementary tables. Genes are given as human symbols even where the study used another organism, and not in the table's order.

Column: 12916_2024_3681_MOESM3_ESM.xlsx-Table_S13-Supplementary_Table_S13_SMR-prioritized_genes_associated_with_depression_and_body_mass_index
Genes (14): FURIN GNAZ KCNK3 MARCHF5 NEGR1 OR2H2 POM121C PPIL2 PPP1R13B PRDM4 RAB27B RAC3 ZDHHC5 ZFYVE21
